Gene lists read by software from the paper's tables and supplementary files (Rummagene). Names were converted to human gene symbols, whatever the organism studied; row order is not kept.

Genes (6): TRIM21, IFI44, DGKZ, IRF1, DGCR6, TGFBR1
Column: 12864_2020_Article_6464.nxml--Unnamed_4
Caption: comparison between acutely infected and normal brains were performed. As shown in Fig. 6, **3**  Pairwise co-expression analysis of all profiled miRNAs and mRNAs during the whole T.gondii infectionName7.85E-12TRIM21DGCR63.53E-02DGKZIRF1TGFBR1IFI44

Paper: PMC6958735
